Paper: PMC12282607 (part 2 of 2)
Source: Rummagene, which extracts columns of genes from supplementary tables. Genes are given as human symbols even where the study used another organism, and not in the table's order.

Column: NIHMS2092653-supplement-7.xlsx-Sheet4-Unnamed_0
Genes (1638): A2M AAK1 AAMDC AARS1 ABCC3 ABCC4 ABCD3 ACAA2 ACAT2 ACER3 ACLY ACSS2 ACTA2 ACTB ACTN1 ACTR2 ACVR1 ADAM19 ADAM28 ADAMTS12 ADAMTS14 ADAMTS6 ADAMTS7 ADAMTS9 ADAMTSL4 ADAP2 ADD2 ADD3 ADGRA3 ADGRL3 AEBP1 AFAP1 AGAP1 AHNAK AIF1 AIMP2 AKAP12 AKAP6 AKAP9 ALDH1L2 ALOX5AP AMFR AMOTL1 ANK2 ANK3 ANKH ANKLE2 ANKRD11 ANKRD12 ANKRD44 ANKS1B ANOS1 ANP32B ANTKMT ANXA1 ANXA11 ANXA6 AP1G1 AP2B1 AP3D1 APBB1IP APC APOC1 APOE ARCN1 ARFGEF2 ARGLU1 ARHGAP10 ARHGAP24 ARHGAP29 ARHGAP42 ARHGDIB ARHGEF17 ARHGEF2 ARHGEF9 ARIH1 ARL6IP1 ARL6IP4 ARMC9 ARPP19 ARRB2 ARSA ASAP1 ASAP2 ASNS ASXL3 ATCAY ATF3 ATF4 ATG101 ATP10A ATP13A2 ATP1A1 ATP1A3 ATP1B1 ATP1B3 ATP2B4 ATP5F1E ATP5MC1 ATP5MC3 ATP5MF ATP5MG ATP5PD ATP6V1A ATP8A1 ATP8A2 ATP8B1 ATP8B4 ATRAID AUP1 AUTS2 B2M B3GLCT BAD BAG2 BAIAP2L1 BASP1 BAZ2B BBLN BBS9 BCAR1 BCAT1 BCL7C BEX1 BEX2 BEX5 BGN BHLHE40 BID BMP1 BMPR1A BMPR1B BOD1 BPGM BRD7 BRI3 BRINP1 BRINP3 BST2 BTG3 C11orf96 C12orf75 C19orf53 C1QA C1QB C1QC C1QL1 C1orf122 C1orf56 C3 C6orf62 C6orf89 CACNA1A CACNA1B CADM1 CADM2 CALD1 CALM1 CALM2 CALM3 CALU CAMK2D CAMK2N1 CAMTA1 CAP2 CAPN2 CAPN6 CAPZA1 CARHSP1 CARS1 CAV1 CAVIN3 CCDC102B CCDC107 CCDC167 CCDC8 CCDC80 CCDC85B CCDC88A CCDC92 CCL2 CCN2 CCNG1 CCPG1 CCSER1 CD14 CD24 CD320 CD36 CD44 CD74 CD86 CD99 CDC16 CDC34 CDC42EP1 CDC42EP5 CDC42SE1 CDC50A CDH10 CDH11 CDH18 CDH6 CDH7 CDH8 CDK2AP2 CDK4 CDK6 CDKL5 CDKN1A CDKN1C CDKN2A CDKN2B CDR2 CEBPG CELF4 CELF5 CEP112 CEP170 CERCAM CERS6 CGNL1 CHCHD2 CHIC2 CHLSN CHMP2A CHMP4A CHPF CHPT1 CHRD CHRDL1 CHRM2 CHRM3 CHST11 CHSY3 CIB1 CILP2 CITED2 CKAP4 CLASP2 CLDN1 CLEC7A CLINT1 CLPTM1L CLSTN2 CLTA CLTCL1 CMIP CMSS1 CNKSR3 CNOT10 CNPY2 CNPY3 CNTN1 CNTN4 CNTN5 CNTNAP2 CNTNAP4 CNTNAP5 COA8 COBLL1 COG6 COL11A1 COL14A1 COL16A1 COL18A1 COL1A1 COL1A2 COL23A1 COL26A1 COL2A1 COL3A1 COL4A1 COL4A2 COL4A5 COL5A1 COL5A2 COL5A3 COL6A1 COL6A2 COL8A1 COL9A2 COL9A3 COPZ1 COPZ2 CORO1A CORO2B COTL1 COX6C COX7A2 COX7B COX8A COXFA4 CPEB3 CPNE1 CPQ CRABP2 CREB3 CREB3L1 CREB3L2 CREB5 CRELD2 CRIP2 CRISPLD2 CRLF1 CRMP1 CRTAP CRTC3 CRY1 CRYAB CSF2RA CSGALNACT2 CSMD1 CSMD3 CSNK1G2 CSRNP3 CST3 CTBP2 CTDNEP1 CTDSPL CTHRC1 CTNNA2 CTNNB1 CTNND2 CTSB CTSS CTTN CUX2 CXADR CXXC5 CYBB CYBRD1 CYFIP1 CYP1B1 CYRIB CYSTM1 CYTH3 DAAM1 DAAM2 DAB1 DAB2 DACH1 DACH2 DAG1 DAP DAPK3 DCC DCLK1 DCX DDAH1 DDAH2 DDB2 DDIT3 DDIT4 DDOST DDR1 DDR2 DDX5 DENND2A DENND2B DGCR6L DGKB DGKH DGKI DHCR24 DHCR7 DHX32 DIAPH3 DIXDC1 DLC1 DLG1 DLGAP1 DMD DNAJB11 DNAJB9 DNAJC1 DNAJC15 DNAJC21 DNM3 DOCK1 DOCK10 DOCK2 DOCK4 DOCK8 DOCK9 DPP10 DPP6 DPY19L1 DPYD DPYSL2 DPYSL3 DPYSL5 DSCAM DSEL DUSP4 DUSP6 DYNC1I1 DYNC1I2 DYNC2I2 EBF1 EBF3 ECE1 ECHS1 EDNRA EEF1A1 EEF1A2 EEF1D EEF2 EFEMP2 EFHD2 EFNA5 EGFR EGR1 EHD2 EI24 EIF1 EIF2AK1 EIF2AK3 EIF2AK4 EIF2B3 EIF3E EIF3F EIF3G EIF4EBP1 EIF4G1 EIF5A EIF5B EIF6 ELAVL2 ELAVL3 ELAVL4 ELL2 ELMO1 ELN ELOVL5 EMP1 EMP3 ENAH ENDOD1 ENG ENOX1 ENTPD1 EPAS1 EPB41L2 EPB41L3 EPHA5 EPHA6 EPHX1 EPRS1 ERC2 ERCC1 ERG28 ERP29 ERRFI1 ESD ESYT2 ETS1 EVA1B EVC EVL EXOC2 EXT1 EXTL2 F2R FAAP20 FADS1 FAM114A1 FAM174C FAM229B FAM50A FAM89B FAP FAT1 FBLIM1 FBLN1 FBLN5 FBN1 FBN2 FBXL17 FBXL7 FBXO11 FBXO17 FBXO2 FBXW5 FCER1G FCGBP FCGRT FCHSD2 FDFT1 FDPS FERMT2 FGF12 FGF13 FGF14 FGFR1 FHL1 FHL2 FHL3 FIBIN FIBP FIGN FJX1 FKBP10 FKBP14 FKBP2 FLNA FMN1 FMNL3 FN1 FNDC1 FNDC3B FOSB FOSL2 FOXC1 FOXK1 FOXN3 FOXO1 FOXP1 FOXP2 FOXP4 FOXS1 FRAS1 FRMD4B FRMD5 FRMD6 FRS2 FST FSTL1 FSTL3 FTL FUCA1 FUT8 FXYD7 FYB1 FYN FZD6 G6PC3 GAB2 GABARAPL2 GABRB3 GADD45B GADD45G GADD45GIP1 GALNT13 GAMT GAP43 GAPDH GFRA1 GINM1 GJA1 GLB1 GLI2 GLI3 GLIPR2 GLIS3 GM2A GNA12 GNA14 GNAO1 GNB2 GNG11 GNG12 GNG2 GNG3 GNG5 GNPTG GOLGA2 GOLGA3 GORASP2 GOSR1 GPAA1 GPC1 GPHN GPM6A GPM6B GPNMB GPR161 GPR173 GPR180 GPRIN3 GPT2 GPX3 GPX4 GPX8 GRB10 GRB2 GREB1L GRIA4 GRK3 GRM8 GSTP1 GTF2E2 GTF2I GTF3A GUCY1A1 GUCY1A2 GULP1 GXYLT2 GYPC H1-10 H3-3A HAS2 HAX1 HCFC1R1 HCLS1 HDAC9 HDGF HDLBP HEBP2 HECTD2 HECW1 HERC5 HES1 HES4 HEY2 HIF1A HIF3A HLA-B HLA-DPA1 HLA-DPB1 HLA-DQB1 HLA-DRA HLA-DRB1 HLA-DRB5 HMCN1 HMGA2 HMGB1 HNRNPA2B1 HNRNPDL HNRNPH1 HNRNPK HNRNPM HRAS HS3ST3A1 HS3ST4 HS6ST3 HSP90AA1 HSP90AB1 HSPA13 HSPA5 HSPB1 HSPG2 HTATSF1 HTRA1 HTT HYAL2 HYOU1 IARS1 IARS2 ID1 ID2 ID3 IDI1 IER2 IER3 IER5L IFI27L1 IFI6 IFT20 IFT22 IFT52 IGF1R IGF2BP1 IGF2BP2 IGFBP2 IGFBP3 IGFBP5 IGFBP7 IGSF1 IGSF6 ILK IMPDH2 INA INHBA INPP4B INSIG1 IPCEF1 IQCJ-SCHIP1 ISL1 ISYNA1 ITGA1 ITGA11 ITGA3 ITGB1BP1 ITGB2 ITIH5 ITM2A ITM2C ITPR2 IVNS1ABP JAG1 JDP2 JMJD1C JPT1 JUN JUNB JUND JUP KALRN KANK1 KANK2 KCMF1 KCNB2 KCNG1 KCNH7 KCNJ6 KCNK6 KCNQ3 KCNT2 KCTD20 KDSR KHDRBS2 KIAA1217 KIAA1671 KIAA1755 KIDINS220 KIF13A KIF1B KIF1C KIF21A KIF5A KIF5C KIFC3 KIRREL1 KIRREL3 KLF3 KLF6 KLHL4 KRT18 KRT8 KSR1 LACC1 LAGE3 LAMA4 LAMB1 LAMB2 LAMC1 LAMP2 LAMTOR1 LAPTM5 LARGE1 LARP6 LARS1 LAYN LBR LCMT1 LCP2 LDLR LEFTY2 LEPROT LGALS1 LGALS3BP LGR4 LHFPL6 LIMA1 LIMK1 LINGO2 LIPA LIPG LMO4 LONP1 LOXL2 LPCAT2 LPP LRATD2 LRFN5 LRIG1 LRIG3 LRMDA LRP10 LRP1B LRRC1 LRRC17 LRRC7 LRRC75A LRRK1 LRRTM4 LSAMP LSS LST1 LTBP1 LTBP3 LUC7L3 LUM LURAP1L LYN LYPD1 LYRM2 LYRM4 MACF1 MACROD2 MAF MAFB MALT1 MAMDC2 MAML2 MAML3 MAN1B1 MANF MAP1B MAP2 MAP2K2 MAP3K20 MAP3K4 MAP6 MAPK14 MAPRE2 MAPT MARCKSL1 MARK1 MAST4 MATN2 MBOAT7 MBP MCAM MCC MCFD2 MCTP1 MCTP2 MCU MDFI MDFIC MDGA2 MDK MDM2 ME1 MEA1 MECOM MED31 MEF2C MEGF6 MEIS2 METRN METTL15 MFAP2 MFAP4 MFSD1 MGAT4B MGAT4C MGP MGST1 MICA MIMS2 MKNK2 MLLT11 MLLT3 MLXIP MMAB MMD MMP14 MMP23B MN1 MOCS2 MORC4 MORF4L1 MPDZ MPST MRPL17 MRPL28 MRPL36 MRPL45 MRPL55 MRPS10 MRPS34 MRPS35 MRPS6 MRTFB MS4A6A MSANTD3 MSMO1 MSRB3 MT-ATP6 MT-CO1 MT-CO2 MT-CO3 MT-CYB MT1X MT2A MTA2 MTDH MTHFD2 MTIF3 MVB12A MXD4 MXRA7 MXRA8 MYCBP2 MYH14 MYH9 MYL6B MYL9 MYO10 MYO1B MYO1C MYO1F MYO5A MYOF MYT1L NAA10 NACA NACC2 NALF1 NAMPT NAV1 NAV3 NAXE NBEA NCALD NCAM2 NCF1 NCOA7 NCOR2 NDFIP1 NDRG4 NDST1 NDUFA1 NDUFA3 NDUFAF3 NDUFAF8 NDUFB1 NDUFB3 NDUFC2 NDUFV1 NEBL NECTIN2 NEDD4 NEDD4L NEDD9 NEFL NEFM NEGR1 NEK6 NELFE NELL2 NEU1 NEXN NF2 NFATC2 NFE2L1 NFIA NFIB NFIX NGF NHERF1 NHS NHSL1 NICOL1 NKAIN1 NKAIN2 NKAIN3 NLGN1 NLGN4X NME3 NME4 NME6 NMT1 NNAT NOMO1 NOTCH2 NOTCH3 NOVA1 NOX4 NPAS2 NR2F6 NR3C1 NR6A1 NREP NRG1 NRG3 NRK NRP2 NRXN1 NSD1 NSG1 NSG2 NTM NTN1 NTN4 NTNG1 NTRK2 NUAK1 NUCB1 NUDT3 NUPR1 NXN NXPH2 NXPH4 OGA OGFRL1 OLFML2A ONECUT1 ONECUT2 ONECUT3 OOEP OPTN ORAI2 ORMDL2 OSBPL10 OSTM1 OXCT1 OXR1 P3H2 P3H3 P3H4 P4HA2 P4HB PABPC1 PAICS PAIP2 PAK5 PALLD PAMR1 PAPPA PARD3 PARD3B PARVA PAWR PAX6 PBX1 PCBP1 PCDH11X PCDH9 PCGF2 PCLO PCSK1N PCSK7 PCYOX1 PDE3A PDE4B PDGFC PDIA3 PDIA6 PDLIM1 PDLIM2 PDZD2 PDZRN3 PEA15 PEAK1 PEBP1 PEG10 PELI2 PELO PERP PET100 PEX2 PFDN5 PFKP PGF PGLS PGM2L1 PGP PGRMC1 PGRMC2 PHACTR1 PHB1 PHB2 PHF14 PHGDH PHLDA2 PHLDA3 PHLDB1 PHPT1 PHTF1 PIGT PIK3R5 PITPNC1 PITX2 PKIA PKNOX2 PKP4 PLA2R1 PLAC8 PLAC9 PLCB1 PLCB4 PLCE1 PLCL1 PLD1 PLEKHA1 PLEKHG1 PLEKHG3 PLK2 PLOD1 PLOD2 PLOD3 PLP2 PLPPR1 PLS3 PLTP PLXDC2 PLXNA2 PLXNA4 PLXNB2 PLXNC1 PLXND1 PMEPA1 PMP22 PNPLA3 POLD2 POLR3D POMP PON2 POSTN PPDPF PPFIA1 PPFIA2 PPFIBP1 PPIG PPM1E PPM1H PPP1R14A PPP1R14B PPP1R16B PPP1R1C PPP2R2B PPP3CC PRADC1 PRAG1 PRDX5 PRICKLE1 PRKAR1A PRKAR2B PRKCA PRKCB PRKCSH PRKN PROS1 PRPH PRR16 PRR5L PRSS35 PRXL2A PSAP PSAT1 PSENEN PSMG3 PTBP2 PTCHD4 PTGFRN PTK7 PTMA PTPDC1 PTPN11 PTPN13 PTPRC PTPRD PTPRG PTPRJ PTPRK PTPRM PTPRN2 PTPRS PTPRT PUS7 PXDN PXK PYCR1 QPRT RAB11FIP1 RAB12 RAB13 RAB34 RAB3B RAB3C RAB3IP RAB9A RABGAP1L RACK1 RAD51B RALYL RAP1A RARRES2 RASGEF1B RASGRF2 RB1 RBCK1 RBFOX1 RBM20 RBM47 RBMS2 RBPJ RBPMS RC3H1 RCN1 RDX REEP1 REEP3 REL RERE RFK RGS10 RGS17 RGS20 RHOBTB3 RHOC RHOD RHOJ RHOQ RILPL1 RIMS1 RIMS2 RLIM RNASE6 RNASEH2C RNF121 RNF130 RNF187 RNF216 RNF217 RNF41 RNH1 ROBO1 ROR1 RPL10 RPL12 RPL13 RPL13A RPL14 RPL15 RPL17 RPL18 RPL18A RPL19 RPL23 RPL26 RPL27A RPL28 RPL29 RPL3 RPL31 RPL32 RPL36A RPL37A RPL4 RPL41 RPL5 RPL7 RPL7A RPL8 RPLP0 RPLP1 RPS10 RPS14 RPS15 RPS16 RPS17 RPS18 RPS19 RPS19BP1 RPS2 RPS27L RPS29 RPS3 RPS4X RPS4Y1 RPS5 RPS6 RPS6KA3 RPS8 RPS9 RPSA RRAS2 RRBP1 RTN1 RTN3 RUFY1 RUFY3 RUNX1T1 RUNX2 RUNX3 RUSC2 RWDD1 RWDD4 S100A16 S100A2 S100A4 S100A6 S100A9 S100B S100PBP SAC3D1 SAMD1 SAMD4A SAMHD1 SAMSN1 SASH1 SAT2 SBDS SC5D SCAMP3 SCAMP5 SCAPER SCARB1 SCD SCG2 SCG3 SCN2A SCN3A SCN3B SCN9A SCYL1 SDC2 SDF2L1 SEC13 SEC24D SEC31A SECISBP2 SEL1L SELENOP SEMA3C SEMA5A SEMA6D SERGEF SERINC2 SERPINB6 SERPINE1 SERPINE2 SERPINF1 SERPINH1 SESN2 SESN3 SETBP1 SETD7 SETX SEZ6L2 SF3B2 SFMBT2 SFRP1 SGCZ SGK1 SGMS2 SH3BGRL SH3RF3 SHISA6 SHISA9 SHMT2 SHROOM3 SKAP2 SLC12A2 SLC16A1 SLC16A2 SLC1A4 SLC1A5 SLC22A23 SLC23A2 SLC25A1 SLC25A11 SLC25A13 SLC25A33 SLC25A39 SLC25A6 SLC26A2 SLC29A1 SLC2A1 SLC35B2 SLC35E1 SLC35F1 SLC36A4 SLC38A1 SLC38A2 SLC39A14 SLC39A7 SLC3A2 SLC44A5 SLC4A2 SLC52A2 SLC5A3 SLC75A1 SLC7A1 SLC7A11 SLC7A5 SLC8A1 SLC9A1 SLFN5 SLIT3 SMAD3 SMAP2 SMARCA1 SMARCB1 SMG6 SMIM10L1 SMPD1 SNAP25 SNAP91 SNCG SNF8 SNTB1 SNTB2 SNTG1 SNX25 SON SORBS3 SOX11 SOX4 SOX6 SPACA6 SPARC SPARCL1 SPART SPATA6 SPATS2L SPI1 SPIDR SPINT2 SPIRE1 SPNS1 SPOCK3 SPON2 SPP1 SPRED1 SPRY1 SPSB1 SPTSSA SQLE SRGN SRM SRPX SRRM1 SRRM3 SRRM4 SRSF6 SSBP4 SSC5D SSH2 SSR4 SSTR2 ST3GAL2 ST3GAL5 ST6GALNAC5 STARD10 STARD13 STARD4 STC2 STK17B STK38 STMN1 STMN2 STMN4 STMP1 STRBP STUB1 SUCO SUGCT SUPT4H1 SURF1 SVEP1 SVIL SVIP SWI5 SYK SYN3 SYNJ2 SYNPO SYPL1 SYT1 SYT4 TAF10 TAGLN TAGLN3 TANC1 TANC2 TAOK3 TARS1 TAX1BP3 TBC1D16 TBC1D17 TBC1D2B TBL1X TBXAS1 TC2N TCEA1 TCEA2 TCF7L1 TEAD1 TEAD2 TEN1 TENM2 TENM3 TERF2IP TFPI TFPI2 TGFB1I1 TGFB2 TGFB3 THBS4 THSD4 THSD7A THSD7B THY1 TIAM1 TIMP3 TIPARP TLN2 TM7SF2 TMA7 TMED3 TMED4 TMED9 TMEFF2 TMEM106C TMEM120B TMEM132B TMEM135 TMEM141 TMEM147 TMEM178A TMEM178B TMEM179B TMEM205 TMEM219 TMEM263 TMEM267 TMEM41B TMEM50B TMEM92 TMEM98 TMSB15A TMTC1 TNC TNFRSF10B TNFRSF12A TNFRSF21 TNRC6B TNRC6C TNS1 TNS3 TOM1L2 TPD52L1 TPM1 TPM3 TPM4 TPT1 TRA2A TRAM2 TRIM2 TRIM36 TRIM56 TRPM7 TSPAN5 TSPAN9 TSR3 TTLL5 TUBA1A TUBA1B TUBB TUBB2A TUBB2B TUBB4A TUBB6 TUFM TULP3 TUSC2 TWF1 TXN TYROBP UBE2D4 UBE2H UBE2J2 UBE2M UBE2Q1 UBTD1 UBXN1 UCHL1 UNC5B UNC5C UNC5D UNC79 UPP1 UQCC2 UQCC3 UQCC5 UQCRB USE1 USP46 UST UTP14C UTY UXT VAMP2 VAMP3 VAMP5 VCAN VEGFB VGLL4 VIM VKORC1 VLDLR VMP1 VPS25 WARS1 WBP1L WDFY3 WDR13 WIPI1 WLS WNK1 WNT5B WTAP WWTR1 XBP1 XKR4 XPOT XPR1 YAP1 YARS1 YBX3 YIF1A YIPF2 YIPF6 YPEL2 YWHAB YWHAE YWHAG YWHAH YWHAQ ZC2HC1A ZCCHC24 ZDHHC4 ZEB1 ZEB2 ZFHX3 ZFHX4 ZFP36 ZHX2 ZMAT3 ZMPSTE24 ZNF106 ZNF358 ZNF423 ZNF521 ZNF536 ZNF580 ZNF586 ZNF593 ZNF697 ZNF704 ZNF721 ZNF804A

Column: NIHMS2092653-supplement-8.xlsx-Sheet2-Antigen
Genes (7): AIF1 CD44 GAPDH GFAP INPP5D S100B TREM2
